Gene lists read by software from the paper's tables and supplementary files (Rummagene). Names were converted to human gene symbols, whatever the organism studied; row order is not kept.

Genes (15): ANKUB1, ARIH2, CTDSPL, DCLK3, EPM2AIP1, GOLGA4, ITGA9, LRRFIP2, MLH1, P4HTM, QRICH1, RNF13, STAC, TRANK1, WWTR1
Column: humu0036-0622-sd2.xlsx-Pindel-Gene_refGene
Caption: [Hesson et al., 2013]. All primers used in this study are listed in Supp. **Table S1**

Paper: PMC4682451
